Paper: PMC11735403 (part 2 of 5)
Gene lists read by software from the paper's tables and supplementary files (Rummagene). Names were converted to human gene symbols, whatever the organism studied; row order is not kept.

Column: 41588_2024_2014_MOESM3_ESM.xlsx-8_SHH_GISTIC_del-7q11_23
Genes (39): ABHD11 BAZ1B BCL7B BUD23 CALN1 CASTOR2 CLDN3 CLDN4 CLIP2 DNAJC30 EIF4H ELN FKBP6 FZD9 GTF2I GTF2IRD1 GTF2IRD2 GTF2IRD2B HIP1 LAT2 LIMK1 METTL27 MLXIPL NCF1 NSUN5 POM121 POM121C RCC1L RFC2 SPDYE5 SPDYE8 STX1A TBL2 TMEM270 TRIM50 TRIM73 TRIM74 TYW1B VPS37D

Column: 41588_2024_2014_MOESM3_ESM.xlsx-8_SHH_GISTIC_del-4p14
Genes (15): CHRNA9 KLB KLHL5 LIAS N4BP2 PDS5A RBM47 RFC1 RHOH RPL9 SMIM14 TMEM156 UBE2K UGDH WDR19

Column: 41588_2024_2014_MOESM3_ESM.xlsx-8_SHH_GISTIC_del-5q35_3
Genes (21): B4GALT7 DBN1 DDX41 DOK3 F12 FAM153A FAM193B FGFR4 GRK6 LMAN2 MXD3 NSD1 PDLIM7 PFN3 PRELID1 PRR7 RAB24 RGS14 SLC34A1 TMED9 ZNF346

Column: 41588_2024_2014_MOESM3_ESM.xlsx-8_SHH_GISTIC_del-16p11_2
Genes (32): ALDOA ASPHD1 BOLA2 BOLA2B C16orf54 CDIPT DOC2A FIMP1 GDPD3 HIRIP3 INO80E KCTD13 KIF22 MAPK3 MAZ MVP PAGR1 PPP4C PRRT2 QPRT SEZ6L2 SLX1A SLX1B SPN SULT1A3 SULT1A4 TAOK2 TBX6 TLCD3B TMEM219 YPEL3 ZG16

Column: 41588_2024_2014_MOESM3_ESM.xlsx-8_SHH_GISTIC_del-4q31_3
Genes (16): ARFIP1 FBXW7 FHDC1 FHIP1A GATB MND1 PRSS48 RNF175 RPS3A SFRP2 SH3D19 TIGD4 TLR2 TMEM131L TMEM154 TRIM2

Column: 41588_2024_2014_MOESM3_ESM.xlsx-8_SHH_GISTIC_del-17q22
Genes (24): APPBP2 BCAS3 CA4 CHCT1 CLTC DHX40 GDPD1 HEATR6 PPM1D PPM1E PRR11 PTRH2 RAD51C RNFT1 RPS6KB1 SEPTIN4 SKA2 SMG8 TEX14 TRIM37 TUBD1 USP32 VMP1 YPEL2

Column: 41588_2024_2014_MOESM3_ESM.xlsx-8_SHH_GISTIC_del-11q24_1
Genes (235): AASDHPPT ABCG4 ACAT1 ACRV1 ADAMTS15 ADAMTS8 ALG9 ALKBH8 ANKK1 APLP2 APOA1 APOA4 APOA5 APOC3 ARCN1 ARHGAP20 ARHGAP32 ARHGEF12 ATM ATP5MG BACE1 BARX2 BCL9L BCO2 BLID BSX BTG4 BUD13 C11orf52 C11orf65 C11orf71 C11orf87 C1QTNF5 C2CD2L CADM1 CARD16 CARD18 CASP1 CASP12 CASP4 CASP5 CBL CCDC15 CD3D CD3E CD3G CDON CENATAC CEP164 CFAP68 CHEK1 CLDN25 CLMP CRTAM CRYAB CUL5 CWF19L2 CXCR5 DCPS DDX10 DDX25 DDX6 DIXDC1 DLAT DPAGT1 DRC12 DRD2 DSCAML1 EI24 ELMOD1 ESAM ETS1 EXPH5 FDX1 FDXACB1 FEZ1 FLI1 FOXR1 FOXRED1 FXYD2 FXYD6 FXYD6-FXYD2 FYRD1 GRAMD1B GRIA4 GRIK4 GUCY1A2 H2AX HEPACAM HEPN1 HINFP HMBS HOATZ HSPA8 HSPB2 HTR3A HTR3B HYLS1 HYOU1 IFT46 IL10RA IL18 JAML JHY KBTBD3 KCNJ1 KCNJ5 KIRREL3 KMT2A LAYN MCAM MFRP MPZL2 MPZL3 MSANTD2 MSANTD4 NCAM1 NECTIN1 NFRKB NHERF4 NKAPD1 NLRX1 NNMT NPAT NRGN NXPE1 NXPE2 NXPE4 OAF OR10G4 OR10G7 OR10G8 OR10G9 OR10S1 OR4D5 OR6M1 OR6T1 OR6X1 OR8A1 OR8B12 OR8B2 OR8B3 OR8B4 OR8B8 OR8D1 OR8D2 OR8D4 OR8G1 OR8G5 PAFAH1B2 PANX3 PATE1 PATE2 PATE3 PATE4 PCSK7 PHLDB1 PIH1D2 PKNOX2 PLET1 POGLUT3 POU2AF1 POU2AF2 POU2AF3 POU2F3 PPP2R1B PRDM10 PTS PUS3 RAB39A RBM7 RDX REXO2 RNF214 RNF26 ROBO3 ROBO4 RPS25 RPUSD4 SC5D SCN2B SCN3B SCN4B SDHD SIAE SIDT2 SIK2 SIK3 SIRAL1 SLC35F2 SLC37A2 SLC37A4 SLN SNX19 SORL1 SPA17 SRPRA ST14 ST3GAL4 STT3A TAGLN TBCEL TECTA TEX12 THY1 TIMM8B TIRAP TLCD5 TMEM218 TMEM225 TMEM25 TMEM45B TMPRSS13 TMPRSS4 TMPRSS5 TP53AIP1 TRAPPC4 TREH TRIM29 TTC12 TTC36 UBASH3B UBE4A UPK2 USP2 USP28 VPS11 VSIG2 VWA5A ZBTB16 ZBTB44 ZC3H12C ZNF202 ZPR1 ZW10

Column: 41588_2024_2014_MOESM3_ESM.xlsx-8_SHH_GISTIC_del-12q13_13
Genes (47): AQP2 AQP5 AQP6 ASIC1 ATF1 BCDIN3D BIN2 C1QL4 CELA1 CERS5 COX14 CSRNP2 DAZAP2 DHH DIP2B DNAJC22 FAIM2 FAM186A FAM186B FMNL3 GALNT6 GPD1 HIGD1C KCNH3 LARP4 LETMD1 LIMA1 LMBR1L MCRS1 NCKAP5L POU6F1 PRPF40B PRPH RACGAP1 SLC11A2 SLC4A8 SMAGP SMARCD1 SPATS2 TFCP2 TMBIM6 TMPRSS12 TMT1A TROAP TUBA1A TUBA1B TUBA1C

Column: 41588_2024_2014_MOESM3_ESM.xlsx-8_SHH_GISTIC_del-22q11_1
Genes (13): ADA2 ATP6V1E1 BCL2L13 CCT8L2 CECR2 GAB4 HDHD5 IL17RA OR11H1 POTEH SLC25A18 TMEM121B XKR3

Column: 41588_2024_2014_MOESM3_ESM.xlsx-8_SHH_GISTIC_del-15q15_1
Genes (9): ITPKA LTK MGA NDUFAF1 NUSAP1 OIP5 RPAP1 RTF1 TYRO3

Column: 41588_2024_2014_MOESM3_ESM.xlsx-8_SHH_GISTIC_del-7p22_1
Genes (32): ACTB AIMP2 AP5Z1 CCZ1 CCZ1B CYTH3 DAGLB EIF2AK1 FBXL18 FOXK1 FSCN1 GRID2IP INTS15 KDELR2 MMD2 OCM PAPOLB PMS2 RAC1 RADIL RBAK RBAK-RBAKDN RNF216 RSPH10B RSPH10B2 SLC29A4 TNRC18 USP42 WIPI2 ZDHHC4 ZNF12 ZNF853

Column: 41588_2024_2014_MOESM3_ESM.xlsx-8_SHH_GISTIC_del-17p13_1
Genes (12): ATP1B2 CD68 EIF4A1 FXR2 MPDU1 SAT2 SENP3 SHBG SOX15 TNFSF12 TNFSF12-TNFSF13 TNFSF13

Column: 41588_2024_2014_MOESM3_ESM.xlsx-8_SHH_GISTIC_del-2p21
Genes (454): AAK1 ABCG5 ABCG8 ABHD1 ACP1 ACTG2 ACTR2 ACYP2 ADAM17 ADCY3 ADD2 ADGRF3 ADI1 AFTPH AGBL5 ALK ALKAL2 ALLC ALMS1 ANKRD53 ANTXR1 ANXA4 APLF APOB ARHGAP25 ARHGEF33 ASAP2 ASB3 ASPRV1 ASXL2 ATAD2B ATL2 ATOH8 ATP6V1B1 ATP6V1C2 ATP6V1E2 ATRAID AUP1 B3GNT2 BABAM2 BCL11A BIRC6 BMP10 BOLA3 C1D C2orf42 C2orf68 C2orf78 C2orf81 CAD CALM2 CAMKMT CAPG CAPN13 CAPN14 CCDC121 CCDC142 CCDC85A CCDC88A CCT4 CCT7 CD207 CD8A CD8B CDC42EP3 CDKL4 CEBPZ CENPA CENPO CEP68 CFAP36 CGREF1 CHAC2 CHMP3 CIB4 CIMIP2C CIMIP5 CIMIP6 CLEC4F CLHC1 CLIP4 CMPK2 CNRIP1 COLEC11 COMMD1 COX7A2L CPSF3 CRIM1 CRIPT CTNNA2 CYP1B1 CYP26B1 CYRIA CYS1 DCTN1 DDX1 DEMA1 DGUOK DHX57 DNAAF10 DNAH6 DNAJC27 DNAJC5G DNMT3A DOK1 DPY30 DPYSL5 DQX1 DRC1 DTNB DUSP11 DYNC2LI1 DYSF E2F6 EFEMP1 EFR3B EGR4 EHBP1 EHD3 EIF2AK2 EIF2AK3 EIF2B4 EIPR1 ELMOD3 EMILIN1 EML4 EML6 EMX1 EPAS1 EPCAM ERLEC1 ETAA1 EVA1A EXOC6B FABP1 FAM110C FAM161A FAM228A FANCL FBXO11 FBXO41 FBXO48 FEZ2 FIGLA FKBP1B FNDC4 FOSL2 FOXI3 FOXN2 FSHR GALM GALNT14 GAREM2 GCFC2 GCKR GDF7 GEMIN6 GEN1 GFPT1 GGCX GKN1 GKN2 GMCL1 GNLY GPATCH11 GPN1 GPR75 GPR75-ASB3 GREB1 GRHL1 GTF2A1L GTF3C2 HAAO HADHA HADHB HEATR5B HK2 HNRNPLL HPCAL1 HS1BP3 HTRA2 IAH1 ID2 IFT172 IMMT INO80B ITGB1BP1 ITSN2 KCMF1 KCNF1 KCNG3 KCNK12 KCNK3 KCNS3 KDM3A KHK KIDINS220 KIF3C KLF11 KLHL29 KRCC1 KRTCAP3 LAPTM4A LBH LBX2 LCLAT1 LDAH LGALSL LHCGR LOXL3 LPIN1 LRATD1 LRPPRC LRRTM1 LRRTM4 LTBP1 M1AP MAP4K3 MAPRE3 MAT2A MATN3 MBOAT2 MCEE MCFD2 MDH1 MEIS1 MEMO1 MFSD2B MOB1A MOGS MORN2 MPHOSPH10 MPV17 MRPL19 MRPL33 MRPL35 MRPL53 MSGN1 MSH2 MSH6 MTA3 MTHFD2 MTIF2 MXD1 MYCN MYT1L NAGK NAT8 NBAS NCOA1 NDUFAF7 NFU1 NLRC4 NOL10 NOTO NRBP1 NRXN1 NT5C1B NT5C1B-RDH14 NTSR2 ODC1 OSR1 OST4 OTOF OTX1 OXER1 PAIP2B PAPOLG PCARE PCBP1 PCGF1 PCYOX1 PDIA6 PELI1 PEX13 PFN4 PIGF PKDCC PLB1 PLEK PLEKHH2 PLGLB1 PLGLB2 PNO1 PNPT1 POLE4 POLR1A POMC PPM1B PPM1G PPP1CB PPP1R21 PPP3R1 PPP4R3B PRADC1 PREB PREPL PRKCE PRKD3 PROKR1 PRR30 PSME4 PTCD3 PTRHD1 PUM2 PUS10 PXDN QPCT RAB10 RAB11FIP5 RAB1A RAD51AP2 RASGRP3 RBKS RDH14 REEP1 REG1A REG1B REG3A REG3G REL RETSAT RGPD1 RGPD2 RHOB RHOQ RMDN2 RMND5A RNASEH1 RNF103 RNF103-CHMP3 RNF144A RNF181 ROCK2 RPIA RPS27A RPS7 RRM2 RSAD2 RTKN RTN4 SANBR SDC1 SELENOI SEMA4F SERTAD2 SF3B6 SFTPB SFXN5 SH2D6 SH3YL1 SIX2 SIX3 SLC1A4 SLC30A3 SLC30A6 SLC35F6 SLC3A1 SLC4A1AP SLC4A5 SLC5A6 SLC66A3 SLC8A1 SMC6 SMYD1 SMYD5 SNRNP27 SNRPG SNTG2 SNX17 SOCS5 SOS1 SOX11 SPAST SPATA31H1 SPDYA SPMIP9 SPR SPRED2 SPTBN1 SRBD1 SRD5A2 SRSF7 ST3GAL5 STAMBP STON1 STON1-GTF2A1L STPG4 STRN SUCLG1 SULT6B1 SUPT7L TACR1 TAF1B TCF23 TCF7L1 TET3 TEX261 TGFA TGOLN2 THADA THNSL2 THUMPD2 TIA1 TIMCC TLX2 TMEM150A TMEM17 TMEM178A TMEM18 TMEM214 TMSB10 TOGARAM2 TP53I3 TPO TPRKB TRABD2A TRAPPC12 TRIB2 TRIM54 TRMT61B TSLIG3A TSPYL6 TTC27 TTC31 TTC32 TTC7A UBXN2A UCN UGP2 USP34 USP39 VAMP5 VAMP8 VAX2 VIT VPS54 VRK2 VSNL1 WBP1 WDCP WDPCP WDR35 WDR43 WDR54 XDH XPO1 YIPF4 YPEL5 YWHAQ ZFP36L2 ZNF512 ZNF513 ZNF638

Column: 41588_2024_2014_MOESM3_ESM.xlsx-8_SHH_GISTIC_del-1p32_3
Genes (25): BTF3L4 C1orf185 CC2D1B CDKN2C COA7 DMRTA2 ECHDC2 EPS15 FAF1 GPX7 KTI12 NRDC ORC1 OSBPL9 PRPF38A RAB3B RNF11 SCP2 SHISAL2A TTC39A TUT4 TXNDC12 ZFYVE9 ZYG11A ZYG11B

Column: 41588_2024_2014_MOESM3_ESM.xlsx-8_SHH_GISTIC_del-6q25_1
Genes (27): AKAP12 CCDC170 DCPH1 GINM1 IYD KATNA1 LATS1 LRP11 MTHFD1L NUP43 PCMT1 PLEKHG1 PPIL4 PPP1R14C RAET1E RAET1G RAET1L RMND1 SASH1 SUMO4 TAB2 ULBP1 ULBP2 ULBP3 UST ZBTB2 ZC3H12D

Column: 41588_2024_2014_MOESM3_ESM.xlsx-8_SHH_GISTIC_del-14q31_1
Genes (184): ADCK1 ADSS1 AHNAK2 AHSA1 AK7 AKT1 ALKBH1 AMN ANGEL1 ANKRD9 ASB2 ASPG ATG2B ATP5MJ ATXN3 BAG5 BATF BCL11B BDKRB1 BDKRB2 BEGAIN BRF1 BTBD6 BTBD7 C14orf132 C14orf180 CALM1 CATSPERB CCDC197 CCDC85C CCDC88C CCNK CDC42BPB CDCA4 CEP128 CEP170B CHGA CINP CIPC CKB CLBA1 CLMN COA8 COX8C CPSF2 CRIP1 CRIP2 CYP46A1 DDX24 DEGS2 DGLUCY DICER1 DIO2 DIO3 DLK1 DYNC1H1 EFCAB11 EIF5 EML1 EML5 ERG28 ESRRB EVL EXOC3L4 FAM181A FBLN5 FLRT2 FLVCR2 FOXN3 GALC GLRX5 GOLGA5 GON7 GPATCH2L GPR132 GPR65 GPR68 GSC GSKIP GSTZ1 GTF2A1 HHIPL1 HSP90AA1 IFI27 IFI27L1 IFI27L2 IFT43 INF2 IRF2BPL ISM2 ITPK1 JAG2 JDP2 KCNK10 KCNK13 KIF26A KLC1 LGMN LRRC74A LYSET MARK3 MOAP1 MOK MTA1 NDUFB1 NGB NOXRED1 NRDE2 NRXN3 NUDT14 OTUB2 PACS2 PAPOLA PLD4 POMT2 PPP1R13B PPP2R5C PPP4R3A PPP4R4 PRIMA1 PSMC1 PTPN21 RCOR1 RIN3 RPS6KA5 RTL1 SAMD15 SEL1L SERPINA1 SERPINA10 SERPINA11 SERPINA12 SERPINA3 SERPINA4 SERPINA5 SERPINA6 SERPINA9 SETD3 SIVA1 SLC24A4 SLC25A29 SLC25A47 SLIRP SNW1 SPATA7 SPTLC2 STON2 SYNE3 TC2N TCL1A TCL1B TDP1 TDRD9 TECPR2 TEDC1 TEX22 TGFB3 TMED8 TMEM121 TMEM179 TMEM63C TNFAIP2 TRAF3 TRIP11 TRMT61A TSHR TTC7B TTC8 TTLL5 UBR7 UNC79 VASH1 VIPAS39 VRK1 WARS1 WDR20 WDR25 XRCC3 YY1 ZBTB42 ZC3H14 ZDHHC22 ZFYVE21 ZNF839

Column: 41588_2024_2014_MOESM3_ESM.xlsx-8_SHH_GISTIC_del-17p11_2
Genes (8): AKAP10 ALDH3A1 ALDH3A2 RNF112 SLC47A1 SLC47A2 SPECC1 ULK2

Column: 41588_2024_2014_MOESM3_ESM.xlsx-8_SHH_GISTIC_del-20p13
Genes (17): C20orf96 CSNK2A1 DEFB125 DEFB126 DEFB127 DEFB128 DEFB129 DEFB132 NRSN2 RBCK1 SCRT2 SOX12 SRXN1 TBC1D20 TCF15 TRIB3 ZCCHC3

Column: 41588_2024_2014_MOESM3_ESM.xlsx-8_SHH_GISTIC_del-17q25_3
Genes (63): ACTG1 ALYREF ANAPC11 ARHGDIA ARL16 ASPSCR1 BAHCC1 BAIAP2 CCDC137 CCDC57 CD7 CHMP6 CSNK1D CYBC1 DCXR DUS1L FAAP100 FASN FN3K FN3KRP FOXK2 FSCN2 GCGR GPS1 HEXD HGS LMTK1 LRRC45 MAFG MCRIP1 METRNL MRPL12 MYADML2 NARF NDUFAF8 NOTUM NPB NPLOC4 OGFOD3 OXLD1 P4HB PCYT2 PDE6G PPP1R27 PVALEF PYCR1 QTGAL RAB40B RAC3 RFNG RPTOR SECTM1 SIRT7 SLC16A3 SLC25A10 SLC38A10 TBCD TEPSIN TEX19 TSPAN10 UTS2R WDR45B ZNF750

Column: 41588_2024_2014_MOESM3_ESM.xlsx-8_SHH_GISTIC_del-2p23_3
Genes (20): ADCY3 ADGRF3 ASXL2 CENPO DNAJC27 DNMT3A DRC1 DTNB EFR3B GAREM2 HADHA HADHB ITSN2 KIF3C NCOA1 OTOF POMC PTRHD1 RAB10 SELENOI

Column: 41588_2024_2014_MOESM3_ESM.xlsx-8_SHH_GISTIC_del-3p22_3
Genes (151): ANKRD28 ARL8B ARPC4 ARPC4-TTLL3 ARPP21 ATG7 ATP2B2 AZI2 BHLHE40 BRK1 BRPF1 BTD CAMK1 CAND2 CAPN7 CAV3 CCDC174 CCR4 CHCHD4 CHL1 CIDEC CLASP2 CMC1 CMTM6 CMTM7 CMTM8 CNOT10 CNTN4 CNTN6 COLQ CPNE9 CRBN CRELD1 CRTAP DAZL DCLK3 DPH3 DYNC1LI1 EAF1 EDEM1 EFHB EMC3 EOMES EPM2AIP1 FAM194C FANCD2 FANCD2OS FBLN2 FBXL2 FGD5 GADL1 GALNT15 GHRL GLB1 GOLGA4 GPD1L GRIP2 GRM7 HACL1 HDAC11 HRH1 IL17RC IL17RE IL5RA IQSEC1 IRAK2 ITPR1 JAGN1 KAT2B KCNH8 LHFPL4 LMCD1 LRRC3B LRRFIP2 LRRN1 LSM3 METTL6 MKRN2 MLH1 MRPS25 MTMR14 NEK10 NGLY1 NKIRAS1 NR1D2 NR2C2 NUP210 OGG1 OSBPL10 OXNAD1 OXSM OXTR PDCD6IP PLCL2 PP2D1 PPARG PRRT3 RAB5A RAD18 RAF1 RARB RBMS3 RBSN RFTN1 RPL15 RPL32 RPUSD3 SATB1 SEC13 SETD5 SETMAR SGO1 SH3BP5 SLC4A7 SLC6A1 SLC6A11 SLC6A6 SRGAP3 SSUH2 STAC STT3B SUMF1 SUSD5 SYN2 TADA3 TAMM41 TATDN2 TBC1D5 TGFBR2 THRB THUMPD3 TIMP4 TMEM40 TMEM43 TMPPE TOP2B TRANK1 TRIM71 TRNT1 TSEN2 TTLL3 UBE2E1 UBE2E2 UBP1 VGLL4 VHL WNT7A XPC ZCWPW2 ZNF385D ZNF860

Column: 41588_2024_2014_MOESM3_ESM.xlsx-8_SHH_GISTIC_del-4q13_2
Genes (156): ABCG2 ABRAXAS1 ADAMTS3 AFF1 AFM AFP ALB AMBN AMTN ANKRD17 ANTXR2 ANXA3 AREG ARHGAP24 ART3 BMP2K BMP3 BTC C4orf36 CABS1 CCDC158 CCNG2 CCNI CDKL2 CDS1 CENPC CFAP299 CNOT6L COPS4 COQ2 COX18 CSN1S1 CSN2 CSN3 CXCL1 CXCL10 CXCL11 CXCL13 CXCL2 CXCL3 CXCL5 CXCL6 CXCL8 CXCL9 DCK DMP1 DSPP ENAM ENOPH1 EPGN EPHA5 EREG FAM13A FAM47E FAM47E-STBD1 FDCSP FGF5 FRAS1 G3BP2 GC GK2 GNRHR GRSF1 HELQ HERC3 HERC5 HERC6 HNRNPD HNRNPDL HPSE HSD17B11 HSD17B13 HTN1 HTN3 IBSP JCHAIN KLHL8 LIN54 MAPK10 MEPE MOB1B MRPL1 MRPS18C MTHFD2L MUC7 NAA11 NAAA NAP1L5 NKX6-1 NPFFR2 NUDT9 NUP54 ODAM ODAPH OPRPN PAQR3 PARM1 PF4 PF4V1 PIGY PKD2 PLAC8 PPBP PPEF2 PPM1K PRDM8 PRKG2 PRR27 PTPN13 RASGEF1B RASSF6 RCHY1 RUFY3 SCARB2 SCD5 SDAD1 SEC31A SHROOM3 SLC10A6 SLC4A4 SMR3A SMR3B SOWAHB SPARCL1 SPP1 STAP1 STATH STBD1 SULT1B1 SULT1E1 SYT16 TECRL THAP6 THAP9 TIGD2 TMEM150C TMPRSS11A TMPRSS11B TMPRSS11D TMPRSS11E TMPRSS11F UBA6 UGT2A1 UGT2A2 UGT2A3 UGT2B10 UGT2B11 UGT2B15 UGT2B17 UGT2B28 UGT2B4 UGT2B7 USO1 UTP3 WDFY3 YTHDC1

Column: 41588_2024_2014_MOESM3_ESM.xlsx-8_SHH_GISTIC_del-12p11_21; 41588_2024_2014_MOESM3_ESM.xlsx-10_WNT_GISTIC_del-12p11_21
Genes (11): AMN1 BICD1 DENND5B DNM1L ETFBKMT FGD4 H3-5 PKP2 RESF1 SINHCAF YARS2

Column: 41588_2024_2014_MOESM3_ESM.xlsx-8_SHH_GISTIC_del-11q14_1
Genes (8): ANKRD42 CCDC90B DDIAS DLG2 FAM181B PCF11 PRCP RAB30

Column: 41588_2024_2014_MOESM3_ESM.xlsx-8_SHH_GISTIC_del-5q13_3
Genes (158): ACOT12 ACTBL2 ADAMTS6 ADGRV1 AGGF1 ANKRA2 ANKRD31 ANKRD34B AP3B1 ARB2A ARHGEF28 ARRDC3 ARSB ARSK ATG10 BDP1 BHMT BHMT2 BTF3 CARTPT CAST CCDC125 CCNB1 CCNH CD180 CDK7 CENPH CENPK CERT1 CETN3 CHD1 CKMT2 CMYA5 COX7C CRHBP CWC27 DEPDC1B DHFR DIMT1 DMGDH EDIL3 ELL2 ELOVL7 ENC1 ERAP1 ERAP2 ERBIN ERCC8 F2R F2RL1 F2RL2 FAM151B FAM169A FAM81B FCHO2 FOXD1 GAPT GCNT4 GFM2 GLRX GPR150 GTF2H2 GTF2H2C GTF2H2C_2 HAPLN1 HEXB HMGCR HOMER1 HTR1A IPO11 IQGAP2 JMY KGD4 KIAA0825 KIF2A LHFPL2 LIX1 LNPEP LRRC70 LYSMD3 MAP1B MARVELD2 MAST4 MBLAC2 MCCC2 MCTP1 MEF2C MRPS27 MSH3 MTX3 NAIP NDUFAF2 NLN NR2F1 NSA2 OCLN OTP PCSK1 PDE4D PDE8B PIK3R1 PLK2 POC5 POLK POLR3G POU5F2 PPWD1 PTCD2 RAB3C RAD17 RASA1 RASGRF2 RFESD RGMB RGS7BP RHOBTB3 RIOK2 RNF180 RPS23 S100Z SCAMP1 SERF1A SERF1B SERINC5 SGTB SHISAL2B SKIC3 SLC30A5 SLF1 SMIM15 SMN1 SMN2 SPATA9 SPZ1 SREK1 SREK1IP1 SSBP2 SV2C TAF9 TBCA TENT2 THBS4 TMEM161B TMEM167A TMEM171 TMEM174 TNPO1 TRAPPC13 TRIM23 UTP15 VCAN WDR41 XRCC4 ZBED3 ZCCHC9 ZFYVE16 ZNF366 ZSWIM6

Column: 41588_2024_2014_MOESM3_ESM.xlsx-9_WNT_GISTIC_amp-16p13_3
Genes (12): FAM234A HBA1 HBA2 HBM HBQ1 HBZ LUC7L MPG NPRL3 POLR3K RHBDF1 SNRNP25

Column: 41588_2024_2014_MOESM3_ESM.xlsx-10_WNT_GISTIC_del-17p11_2
Genes (7): AKAP10 ALDH3A1 ALDH3A2 RNF112 SLC47A1 SLC47A2 ULK2

Column: 41588_2024_2014_MOESM3_ESM.xlsx-10_WNT_GISTIC_del-7p14_3
Genes (295): ABCA13 ABCB5 ACTB ADAP1 ADCY1 ADCYAP1R1 AEBP1 AGMO AGR2 AGR3 AHR AIMP2 AMPH AMZ1 ANKMY2 ANLN AOAH AP5Z1 AQP1 ARL4A ASL AUTS2 AVL9 BBS9 BLVRA BMPER BRAT1 BZW2 C1GALT1 C7orf25 C7orf57 CAMK2B CARD11 CBX3 CCDC126 CCM2 CCT6A CCZ1 CCZ1B CDC14C CDCA7L CDK13 CHCHD2 CHLSN CHN2 CHST12 COA1 COBL COL28A1 COX19 COXFA4 CPVL CRCP CREB5 CRHR2 CRPPA CYCS CYP2W1 CYTH3 DAGLB DBNL DDC DDX56 DGKB DNAAF5 DNAH11 DPY19L1 EEPD1 EGFR EIF2AK1 EIF3B ELFN1 ELMO1 EPDR1 ERV3-1 ETV1 EVX1 FAM20C FAM221A FASTKD4 FBXL18 FERD3L FIGNL1 FKBP14 FKBP9 FOXK1 FSCN1 GCK GET4 GGCT GHRHR GLCCI1 GLI3 GNA12 GPER1 GPNMB GPR141 GPR146 GRB10 GRID2IP GSDME GUSB H2AZ2 HDAC9 HECW1 HERPUD2 HIBADH HNRNPA2B1 HOXA1 HOXA10 HOXA11 HOXA13 HOXA2 HOXA3 HOXA4 HOXA5 HOXA6 HOXA7 HOXA9 HUS1 HYCC1 ICA1 IGF2BP3 IGFBP1 IGFBP3 IKZF1 IL6 INHBA INMT INTS1 INTS15 IQCE ITGB8 ITPRID1 JAZF1 KBTBD2 KCTD7 KDELR2 KLHL7 LANCL2 LFNG LRRC72 LSM5 MACC1 MAD1L1 MAFK MALSU1 MATCAP2 MEOX2 MICALL2 MINDY4 MIOS MMD2 MPLKIP MRM2 MRPL32 MRPS17 MRPS24 MTURN MYL7 MYO1G NACAD NEUROD6 NFE2L3 NIPSNAP2 NME8 NOD1 NPC1L1 NPSR1 NPVF NPY NT5C3A NUDCD3 NUDT1 NUP42 NXPH1 OCM OGDH OSBPL3 PAPOLB PDE1C PDGFA PGAM2 PHF14 PHKG1 PKD1L1 PLEKHA8 PMS2 POLD2 POLM POLR1F POM121L12 POU6F2 PPIA PPP1R17 PRKAR1B PRPS1L1 PRR15 PSMA2 PSMG3 PSPH PURB RABGEF1 RAC1 RADIL RALA RAMP3 RAPGEF5 RBAK RBAK-RBAKDN RNF216 RP9 RPA3 RSPH10B RSPH10B2 SBDS SCIN SCRN1 SDK1 SEC61G SFRP4 SKAP2 SLC29A4 SNX10 SNX13 SNX8 SOSTDC1 SP4 SP8 SPDYE1 SPMIP4 SPMIP7 STARD3NL STEAP1B STK17A STK31 SUGCT SUMF2 SUN1 SUN3 TARP TAX1BP1 TBX20 THSD7A TMED4 TMEM106B TMEM184A TMEM196 TMEM248 TNRC18 TNS3 TOMM7 TPST1 TRA2A TRIL TSPAN13 TTYH3 TWIST1 TYW1 UBE2D4 UNCX UPP1 URGCP URGCP-MRPS24 USP42 VKORC1L1 VOPP1 VPS41 VSTM2A VWC2 VWDE WIPF3 WIPI2 YAE1 YKT6 ZDHHC4 ZFAND2A ZMIZ2 ZNF107 ZNF117 ZNF12 ZNF138 ZNF273 ZNF479 ZNF679 ZNF680 ZNF713 ZNF716 ZNF727 ZNF735 ZNF736 ZNF853 ZNF92 ZNRF2 ZPBP

Column: 41588_2024_2014_MOESM3_ESM.xlsx-10_WNT_GISTIC_del-12q24_31
Genes (70): ABCB9 ACADS ANAPC5 ARL6IP4 B3GNT4 BCL7A C12orf43 CABP1 CAMKK2 CCDC62 CDK2AP1 CFAP251 CLIP1 COQ5 COX6A1 DDX55 DENR DIABLO DYNLL1 EIF2B1 GATC GCN1 GTF2H3 HCAR1 HCAR2 HCAR3 HIP1R HNF1A HPD IL31 KDM2B KMT5A KNTC1 LRRC43 MLEC MLXIP MORN3 MPHOSPH9 MSI1 MTRFR OASL OGFOD2 ORAI1 P2RX4 P2RX7 PITPNM2 PLA2G1B POP5 PSMD9 PXN RHOF RILPL1 RILPL2 RNF10 RNF34 RPLP0 RSRC2 SBNO1 SETD1B SIRT4 SNRNP35 SPPL3 SRSF9 TMED2 TMEM120B TRIAP1 UNC119B VPS33A VPS37B ZCCHC8

Column: 41588_2024_2014_MOESM3_ESM.xlsx-10_WNT_GISTIC_del-17q11_2
Genes (14): ADAP2 ATAD5 COPRS CRLF3 EVI2A EVI2B LRRC37B NF1 OMG RAB11FIP4 RNF135 SUZ12 TEFM UTP6

Column: 41588_2024_2014_MOESM3_ESM.xlsx-10_WNT_GISTIC_del-4p14
Genes (17): APBB2 CHRNA9 KLB KLHL5 LIAS N4BP2 NSUN7 PDS5A RBM47 RFC1 RHOH RPL9 SMIM14 TMEM156 UBE2K UGDH WDR19

Column: 41588_2024_2014_MOESM3_ESM.xlsx-10_WNT_GISTIC_del-10q23_31
Genes (20): ACTA2 ANKRD22 CH25H FAS IFIT1 IFIT1B IFIT2 IFIT3 IFIT5 KIF20B LIPA LIPF LIPJ LIPK LIPM LIPN PANK1 RNLS SLC16A12 STAMBPL1

Column: 41588_2024_2014_MOESM3_ESM.xlsx-10_WNT_GISTIC_del-7q22_1
Genes (108): ACHE ACTL6B AGFG2 ALKBH4 AP1S1 AP4M1 ARPC1A ARPC1B ATP5MF ATP5MF-PTCD1 AZGP1 BAIAP2L1 BHLHA15 BRI3 BUD31 CLDN15 CNPY4 COL26A1 COPS6 CPSF4 CUX1 CYP3A4 CYP3A43 CYP3A5 CYP3A7 CYP3A7-CYP3A51P EPHB4 EPO FAM185A FBXO24 FIS1 GAL3ST4 GIGYF1 GJC3 GNB2 GPC2 IFT22 KPNA7 LAMTOR4 LMTK2 LRCH4 LRWD1 MBLAC1 MCM7 MEPCE MOGAT3 MOSPD3 MUC12 MUC17 MYH16 MYL10 NAT16 NPTX2 NYAP1 OCM2 OR2AE1 ORAI2 PCOLCE PDAP1 PILRA PILRB PLOD3 POLR2J POLR2J2 POLR2J3 POP7 PPP1R35 PRKRIP1 PTCD1 PVRIG RASA4 SAP25 SERPINE1 SH2B2 SLC12A9 SMURF1 SPACDR SPDYE2 SPDYE2B SPDYE3 SPDYE6 SRRT STAG3 TAF6 TECPR1 TFR2 TMEM130 TRAPPC14 TRIM4 TRIM56 TRIP6 TRRAP TSC22D4 UFSP1 UPK3BL1 VGF ZAN ZBED8L ZCWPW1 ZKSCAN1 ZKSCAN5 ZNF3 ZNF394 ZNF655 ZNF789 ZNHIT1 ZSCAN21 ZSCAN25

Column: 41588_2024_2014_MOESM3_ESM.xlsx-10_WNT_GISTIC_del-16p13_3
Genes (113): ABCA3 AMDHD2 ANTKMT ARHGDIG ATP6V0C AXIN1 BAIAP3 BRICD5 C1QTNF8 CACNA1H CAPN15 CASKIN1 CCDC154 CCDC78 CCNF CEMP1 CHTF18 CIAO3 CLCN7 CRAMP1 DECR2 DNASE1L2 E4F1 ECI1 EME2 FAHD1 FAM234A FBXL16 GFER GNG13 GNPTG HAGH HAGHL HBA1 HBA2 HBM HBQ1 HBZ HS3ST6 IFT140 IGFALS JMJD8 KCTD5 LMF1 LUC7L MAPK8IP3 MCRIP2 MEIOB METRN METTL26 MLST8 MPG MRPL28 MRPS34 MSLN MSRB1 NDUFB10 NHERF2 NHLRC4 NME3 NME4 NOXO1 NPRL3 NPW NTHL1 NTN3 NUBP2 PDIA2 PDPK1 PGAP6 PGP PIGQ PKD1 POLR3K PRR35 PTX4 RAB11FIP3 RAB26 RAB40C RGS11 RHBDF1 RHBDL1 RHOT2 RNF151 RNPS1 RPL3L RPS2 RPUSD1 SNRNP25 SOX8 SPSB3 SSTR5 STUB1 SYNGR3 TBC1D24 TBL3 TEDC2 TELO2 TMEM204 TPSAB1 TPSB2 TPSD1 TPSG1 TRAF7 TSC2 TSR3 UBE2I UNKL UQCC4 WDR24 WDR90 WFIKKN1 ZNF598

Column: 41588_2024_2014_MOESM3_ESM.xlsx-10_WNT_GISTIC_del-17q22
Genes (823): AARSD1 AATF ABCC3 ABHD15 ABI3 ACACA ACADVL ACAP1 ACBD4 ACLY ACSF2 ADAM11 ADAP2 ADORA2B ADPRM AIPL1 AKAP1 AKAP10 ALDH3A1 ALDH3A2 ALDOC ALKBH5 ALOX12 ALOX12B ALOX15 ALOX15B ALOXE3 ANKFN1 ANKFY1 ANKRD13B ANKRD40 ANKRD40CL AOC2 AOC3 AP2B1 APPBP2 ARHGAP23 ARHGAP27 ARHGAP44 ARHGEF15 ARL17A ARL17B ARL4D ARL5C ARRB2 ASB16 ASGR1 ASGR2 ASIC2 ASPA ATAD5 ATP1B2 ATP2A3 ATP5MC1 ATP6V0A1 ATPAF2 ATXN7L3 AURKB B4GALNT2 B9D1 BACC1 BCAS3 BCL6B BECN1 BLMH BLTP2 BORCS6 BRCA1 BRIP1 C17orf100 C17orf107 C17orf67 C17orf75 C17orf78 C1QBP C1QL1 CA10 CA4 CACNA1G CACNB1 CALCOCO2 CAMKK1 CAMTA2 CASC3 CAVIN1 CBX1 CCDC144A CCDC42 CCDC43 CCL1 CCL11 CCL13 CCL14 CCL15 CCL16 CCL18 CCL2 CCL23 CCL3 CCL3L1 CCL3L3 CCL4 CCL4L1 CCL4L2 CCL5 CCL7 CCL8 CCR10 CCR7 CCT6B CD300LG CD68 CDC27 CDC6 CDK12 CDK5R1 CDK5RAP3 CDRT15 CDRT15L2 CDRT4 CENPV CFAP52 CFAP97D1 CHAD CHCT1 CHD3 CHRNB1 CHRNE CISD3 CLDN7 CLEC10A CLTC CNP CNTD1 CNTNAP1 CNTROB COA3 COASY COIL COL1A1 COPRS COPS3 COPZ2 CORO6 COX10 COX11 CPD CRHR1 CRLF3 CRYBA1 CSF3 CTC1 CTDNEP1 CTNS CUEDC1 CWC25 CXCL16 CYB561 CYB5D1 CYB5D2 DBF4B DCAKD DDX52 DERL2 DGKE DHRS11 DHRS13 DHRS7B DHRS7C DHX33 DHX40 DHX58 DHX8 DLG4 DLX3 DLX4 DNAAF19 DNAH2 DNAH9 DNAJC7 DRC3 DRG2 DUSP14 DUSP3 DVL2 DYNLL2 EFCAB13 EFCAB3 EFCAB5 EFNB3 EFTUD2 EIF1 EIF4A1 EIF5A ELAC2 ELP5 EMC6 EME1 ENO3 EPN2 EPN3 EPOP EPX ERAL1 ERBB2 ETV4 EVI2A EVI2B EVPLL EZH1 FAM117A FAM171A2 FAM222B FBXL20 FBXO39 FBXO47 FBXW10 FBXW10B FGF11 FKBP10 FLCN FLII FLOT2 FMNL1 FNDC8 FOXN1 FOXO3B FXR2 FZD2 G6PC1 G6PC3 GABARAP GAS2L2 GAS7 GAST GDPD1 GFAP GGNBP2 GGT6 GHDC GID4 GIP GIT1 GJC1 GJD3 GLP2R GLTPD2 GNGT2 GOSR1 GOSR2 GP1BA GPATCH8 GPR179 GPS2 GRAP GRAPL GRB7 GRN GSDMA GSDMB GUCY2D HAP1 HASPIN HCRT HDAC5 HEATR6 HEATR9 HES7 HEXIM1 HEXIM2 HIC1 HIGD1B HLF HNF1B HOXB1 HOXB13 HOXB2 HOXB3 HOXB4 HOXB5 HOXB6 HOXB7 HOXB8 HOXB9 HROB HS3ST3A1 HS3ST3B1 HSD17B1 HSF5 HSPB9 IFI35 IFT20 IGF2BP1 IGFBP4 IKZF3 INCA1 INTS2 ITGA2B ITGA3 ITGAE ITGB3 JUP KANSL1 KAT2A KAT7 KCNAB3 KCNH4 KCNJ12 KCNJ18 KCTD11 KDM6B KIAA0753 KIF18B KIF1C KIF2B KLHL10 KLHL11 KPNB1 KRABD2 KRT10 KRT12 KRT13 KRT14 KRT15 KRT16 KRT17 KRT19 KRT20 KRT222 KRT23 KRT24 KRT25 KRT26 KRT27 KRT28 KRT31 KRT32 KRT33A KRT33B KRT34 KRT35 KRT36 KRT37 KRT38 KRT39 KRT40 KRT9 KRTAP1-1 KRTAP1-3 KRTAP1-5 KRTAP16-1 KRTAP17-1 KRTAP2-1 KRTAP2-2 KRTAP2-4 KRTAP3-1 KRTAP3-2 KRTAP3-3 KRTAP4-1 KRTAP4-11 KRTAP4-12 KRTAP4-2 KRTAP4-3 KRTAP4-4 KRTAP4-5 KRTAP4-6 KRTAP4-7 KRTAP4-8 KRTAP4-9 KRTAP9-1 KRTAP9-2 KRTAP9-3 KRTAP9-4 KRTAP9-8 KRTAP9-9 KSR1 LASP1 LGALS9 LGALS9B LGALS9C LHX1 LIG3 LLGL1 LOC728392 LPO LRRC37A LRRC37A2 LRRC37B LRRC3C LRRC46 LRRC59 LRRC75A LSM12 LUC7L3 LYRM9 LYZL6 MAP2K3 MAP2K4 MAP3K14 MAPK7 MAPT MBTD1 MED1 MED11 MED13 MED24 MED31 MED9 MEIOC MEOX1 METTL16 METTL2A MFAP4 MFSD6L MIEF2 MIEN1 MINK1 MIS12 MKS1 MLLT6 MLX MMD MMP28 MNT MPDU1 MPO MPP2 MPP3 MPRIP MRC2 MRM1 MRPL10 MRPL27 MRPL45 MRPS23 MSI2 MSL1 MTMR4 MYBBP1A MYCBPAP MYH1 MYH10 MYH13 MYH2 MYH3 MYH4 MYH8 MYL4 MYO15A MYO18A MYO19 MYO1D MYOCD NAA38 NACA2 NAGLU NAGS NATD1 NBR1 NCBP3 NCOR1 NDEL1 NEK8 NEURL4 NEUROD2 NF1 NFE2L1 NGFR NKIRAS2 NLE1 NLGN2 NLK NLRP1 NME1 NME1-NME2 NME2 NMT1 NOG NOS2 NPEPPS NR1D1 NSF NSRP1 NT5C3B NT5M NTN1 NUFIP2 NUP88 NXPH3 ODAD4 ODF4 OMG OR1A1 OR1A2 OR1D2 OR1D4 OR1D5 OR1E1 OR1E2 OR1G1 OR3A1 OR3A2 OR3A3 OR4D1 OR4D2 ORMDL3 OSBPL7 OVCA2 P2RX1 P2RX5 P3H4 PAFAH1B1 PCGF2 PCTP PDK2 PELP1 PEMT PER1 PEX12 PFAS PFN1 PGAP3 PGBDF PHB1 PHF12 PHF23 PHOSPHO1 PIGL PIGS PIGW PIK3R5 PIK3R6 PIMREG PIP4K2B PIPOX PIRT PITPNM3 PLCD3 PLD2 PLD6 PLEKHH3 PLEKHM1 PLSCR3 PLXDC1 PMP22 PNMT PNPO POLDIP2 POLR2A PPM1D PPM1E PPP1R1B PPP1R9B PPY PRAC1 PRAC2 PROCA1 PRPSAP2 PRR11 PRR15L PSMB3 PSMB6 PSMC3IP PSMD11 PSMD3 PSME3 PTRH2 PYY RAB11FIP4 RAB34 RAB5C RABEP1 RAD51C RAD51D RAI1 RAMP2 RANGRF RAP1GAP2 RAPGEFL1 RARA RASD1 RASL10B RCVRN RDM1 RETREG3 RFFL RHBDL3 RHOT1 RNASEK RND2 RNF112 RNF135 RNF167 RNF222 RNF43 RNFT1 RPAIN RPL19 RPL23 RPL23A RPL26 RPL27 RPRML RPS6KB1 RSAD1 RSKR RUNDC1 RUNDC3A SACK1G SAMD14 SARM1 SAT2 SCIMP SCO1 SCPEP1 SCRN2 SDF2 SEBOX SENP3 SEPTIN4 SEZ6 SGCA SGSM2 SHBG SHISA6 SHMT1 SHPK SKA2 SKAP1 SLC13A2 SLC13A5 SLC16A11 SLC16A13 SLC25A11 SLC25A35 SLC25A39 SLC2A4 SLC35B1 SLC35G3 SLC35G6 SLC46A1 SLC47A1 SLC47A2 SLC4A1 SLC52A1 SLC5A10 SLC6A4 SLFN11 SLFN12 SLFN12L SLFN13 SLFN14 SLFN5 SMARCE1 SMCR8 SMG6 SMG8 SMTNL2 SNF8 SNX11 SOCS7 SOST SOX15 SP2 SP6 SPACA3 SPAG5 SPAG7 SPAG9 SPATA20 SPATA22 SPATA32 SPDYE4 SPECC1 SPEM1 SPEM2 SPMAP1 SPNS2 SPNS3 SPOP SPPL2C SRCIN1 SREBF1 SRR SRSF1 SSH2 STAC2 STARD3 STAT3 STAT5A STAT5B STH STX8 STXBP4 SUPT4H1 SUPT6H SUZ12 SYNRG TAC4 TADA2A TAF15 TANC2 TAOK1 TAX1BP3 TBC1D26 TBC1D28 TBC1D3 TBC1D3B TBC1D3C TBC1D3F TBC1D3G TBC1D3H TBKBP1 TBX2 TBX21 TBX4 TCAP TEFM TEKT1 TEKT3 TEX14 THRA TLCD1 TLK2 TM4SF5 TMEM100 TMEM101 TMEM102 TMEM106A TMEM107 TMEM11 TMEM132E TMEM220 TMEM256 TMEM88 TMEM92 TMEM95 TMEM97 TMEM98 TMIGD1 TMUB2 TNFAIP1 TNFRSF13B TNFSF12 TNFSF12-TNFSF13 TNFSF13 TNK1 TNS4 TOB1 TOM1L1 TOM1L2 TOP2A TOP3A TP53 TP53I13 TRAF4 TRAPPC1 TRIM16 TRIM25 TRIM37 TRPV1 TRPV2 TRPV3 TSPOAP1 TSR1 TTC19 TTLL6 TUBD1 TUBG1 TUBG2 TVP23B TVP23C-CDRT4 TXNDC17 UBB UBE2G1 UBE2Z UBTF ULK2 UNC119 UNC45B USP22 USP32 USP43 USP6 UTP18 UTP6 VAMP2 VAT1 VEZF1 VMA12 VMO1 VMP1 VPS25 VTN WFIKKN2 WIPF2 WNK4 WNT3 WNT9B WRAP53 WSB1 WSCD1 XAF1 XYLT2 YBX2 YPEL2 ZBTB4 ZFP3 ZMYND15 ZNF18 ZNF207 ZNF232 ZNF286A ZNF287 ZNF385C ZNF594 ZNF624 ZNF652 ZNF830 ZNHIT3 ZPBP2 ZSWIM7 ZZEF1

Column: 41588_2024_2014_MOESM3_ESM.xlsx-10_WNT_GISTIC_del-1q21_3
Genes (477): ABCA4 ABCD3 ACADM ACOT11 ACP6 ADAM30 ADAMTSL4 ADGRL2 ADGRL4 ADORA3 AGL AHCYL1 AK4 AK5 AKNAD1 ALG14 ALG6 ALX3 AMIGO1 AMPD1 AMPD2 AMY1A AMY1B AMY1C AMY2A AMY2B ANGPTL3 ANKRD13C ANKRD34A ANKRD35 ANP32E ANXA9 AP4B1 APH1A ARHGAP29 ARNT ASB17 ATG4C ATP1A1 ATP5PB ATXN7L2 BARHL2 BCAR3 BCAS2 BCL10 BCL2L15 BCL9 BNIPL BOLA1 BRDT BSND BTBD8 C1orf141 C1orf146 C1orf162 C1orf52 C1orf54 C1orf56 C1orf87 C8A C8B CA14 CACHD1 CAPZA1 CASQ2 CCDC18 CCN1 CD101 CD160 CD2 CD53 CD58 CDC14A CDC42SE1 CDC7 CDCP2 CELF3 CELSR2 CEPT1 CERS2 CFAP276 CGN CHD1L CHI3L2 CHIA CIART CIMAP2 CIMAP3 CLCA1 CLCA2 CLCA4 CLCC1 CNN3 COA7 COL11A1 COL24A1 CPT2 CRYZ CSDE1 CSF1 CTBS CTH CTSK CTSS CTTNBP2NL CYB561D1 CYB5R5 CYP2J2 CZIB DAB1 DBT DCLRE1B DDAH1 DDX20 DENND2C DENND2D DEPDC1 DHCR24 DIO1 DIPK1A DIRAS3 DMRTB1 DNAI3 DNAI4 DNAJB4 DNAJC6 DNASE2B DNTTIP2 DOCK7 DPH5 DPYD DR1 DRAM2 DYNLT5 ECHDC2 ECM1 EEIG2 EFCAB7 ELAPOR1 ENSA EPHX4 EPS8L3 ERICH3 EVI5 EXTL2 F3 FAM151A FCGR1A FGGY FMO5 FNBP1L FNDC7 FOXD3 FPGT FPGT-TNNI3K FRRS1 FUBP1 FYB2 GABPB2 GADD45A GBP1 GBP2 GBP3 GBP4 GBP5 GBP6 GBP7 GCLM GDAP2 GFI1 GIPC2 GJA5 GJA8 GLIS1 GLMN GNAI3 GNAT2 GNG12 GNG5 GOLPH3L GPHRA GPHRB GPR61 GPR88 GPSM2 GPX7 GSTM1 GSTM2 GSTM3 GSTM4 GSTM5 GTF2B H2AC18 H2AC19 H2AC20 H2AC21 H2BC18 H2BC21 H3C13 H3C14 H3C15 H4C14 H4C15 HAO2 HENMT1 HFM1 HIPK1 HJV HMGCS2 HOOK1 HORMAD1 HS2ST1 HSD3B1 HSD3B2 IFI44 IFI44L IFT25 IGSF3 IL12RB2 IL23R INKA2 INSL5 ITGA10 ITGB3BP JAK1 JUN KANK4 KCNA10 KCNA2 KCNA3 KCNC4 KCND3 KYAT3 L1TD1 LAMTOR5 LDLRAD1 LEPR LEPROT LHX8 LINGO4 LIX1L LMO4 LPAR3 LRIF1 LRIG2 LRP8 LRRC39 LRRC40 LRRC42 LRRC7 LRRC8B LRRC8C LRRC8D LRRIQ3 LYSMD1 MAB21L3 MAGI3 MAGOH MAN1A2 MCL1 MCOLN2 MCOLN3 MIER1 MIGA1 MINDY1 MLLT11 MOV10 MROH7 MRPL37 MRPL9 MRPS21 MSH4 MTF2 MTMR11 MYBPHL MYSM1 NBPF10 NBPF11 NBPF14 NBPF15 NBPF4 NBPF6 NBPF9 NDC1 NEGR1 NEXN NFIA NGF NHLH2 NOTCH2 NRAS NTNG1 NUDT17 OAZ3 ODF2L OLFM3 OLFML3 OMA1 OTUD7B OVGP1 PALMD PARS2 PATJ PCSK9 PDE4B PDE4DIP PDZK1 PEX11B PGM1 PHGDH PHTF1 PI4KB PIAS3 PIGK PIP5K1A PKN2 PLEKHO1 PLPP3 PLPPR4 PLPPR5 PODN POGZ POLR3C POLR3GL PPIAL4A PPIAL4C PPIAL4D PPIAL4E PPIAL4F PPIAL4G PPM1J PRKAA2 PRKAB2 PRKACB PRMT6 PROK1 PRPF3 PRPF38A PRPF38B PRUNE1 PSMA5 PSMB4 PSMD4 PSRC1 PTBP2 PTGER3 PTGFR PTGFRN PTPN22 RABGGTB RAP1A RAVER2 RBM15 RBM8A RBMXL1 REG4 RFX5 RHOC RIIAD1 RNF115 RNPC3 ROR1 RPAP2 RPE65 RPF1 RPL5 RPRD2 RSBN1 RTCA RUMY2 RUMY4 RWDD3 S1PR1 SAMD13 SASS6 SCNM1 SCP2 SEC22B SELENBP1 SEMA6C SERBP1 SETDB1 SF3B4 SGIP1 SH3GLB1 SHISAL2A SIKE1 SLC16A1 SLC16A4 SLC1A7 SLC22A15 SLC25A24 SLC30A7 SLC35A3 SLC35D1 SLC44A3 SLC44A5 SLC6A17 SLC71A1 SNX27 SNX7 SORT1 SPAG17 SRGAP2B SRSF11 SSBP3 SSX2IP ST6GALNAC3 ST6GALNAC5 ST7L STRIP1 STXBP3 SV2A SYCP1 SYDE2 SYPL2 SYT6 TACSTD2 TAF13 TAFA3 TARS2 TBX15 TCEANC2 TDRKH TENT5C TGFBR3 TIPE2 TLCD4 TLCD4-RWDD3 TM2D1 TMED5 TMEM167B TMEM59 TMEM61 TMOD4 TNFAIP8L2-SCNM1 TNNI3K TRIM33 TRIM45 TRMT13 TSHB TSPAN2 TTC22 TTC4 TTF2 TTLL7 TUFT1 TUT4 TXNIP TYW3 UBE2U UBL4B USP1 USP24 USP33 VANGL1 VAV3 VCAM1 VPS45 VPS72 VTCN1 WARS2 WDR3 WDR47 WDR77 WLS WNT2B YIPF1 ZNF326 ZNF644 ZNF687 ZNF697 ZNHIT6 ZRANB2 ZYG11A ZYG11B ZZZ3
